Paper: PMC2654865
Gene lists read by software from the paper's tables and supplementary files (Rummagene). Names were converted to human gene symbols, whatever the organism studied; row order is not kept.

Column: 1750-1172-4-5.nxml--Gene
Caption: based on clinical features, mode of inheritance and underlying molecular and pathogenetic mechanisms (Table **1**)  Classification of osteopetrotic conditions, modified from the Nosology and Classification of Genetic Skeletal disorders (2006 revision)[2]TCIRG1CLCN7OSTM1RANKLRANKPLEKHM1CAIIIKBKG (NEMO)Kindlin-3CalDAG-GEF1CTSKLEMD3WTX
Genes (10): AMER1, CA2, CLCN7, CTSK, LEMD3, OSTM1, PLEKHM1, TCIRG1, TNFRSF11A, TNFSF11
